Paper: PMC9334849 (part 2 of 6)
Source: Rummagene, which extracts columns of genes from supplementary tables. Genes are given as human symbols even where the study used another organism, and not in the table's order.

Column: Table_8.xlsx-Sheet1-Unnamed_8
Genes (652): SYTL4, KIF23, CAPN13, MAP3K12, FBN3, TRPC6, SNCA, SLBP, CDC6, TMC5, CENPF, CDH5, BLM, CENPE, TBX22, KIF2C, USP12, GPC1, DES, BCAS1, FBXO39, ETV7, P2RX1, CHTF18, TRAF3IP3, MALL, TTC7B, LNX1, TRPM1, RFC3, BHLHE40, PPM1J, ASAP1, ABHD17C, BIN2, NEK2, FRMD4A, ADAMTS14, ADD2, IL17RA, SLC16A4, THRB, LMCD1, DMTN, PSTPIP2, DNAJA1, HMGA2, CRACDL, TMCC2, GGT5, TLR3, TPM1, GFI1B, PARP3, ACTG2, CYP1B1, DHH, GPAT3, SLC22A3, STEAP2, CHTF8, EHD4, PCDH12, CLPTM1, FANCA, RPS6KA2, TPGS1, SLC68A1, ITGB3BP, TRIM25, PARP9, IQGAP3, COL4A2, DHTKD1, TAGLN, AMOTL1, TM7SF2, NFE2L2, MDH1, BARX2, GLG1, UQCRQ, EXO1, CMTM7, LMNB1, ADPGK, SNCAIP, IFI35, TTC9, BIRC2, ARHGAP15, LIMD2, ITGA3, ITGA4, TMEM47, HRH2, IAH1, ETV6, C1orf115, WDHD1, TIMP3, RASSF8, TESC, FPGS, ACVRL1, TSHR, KAT2A, UGT8, PLK1, ORC1, SLX4IP, CCNB3, PGPEP1, DOK3, CNDP2, NCAPG2, THY1, CDIP1, CEP135, DSCC1, DEPDC1B, SOCS4, HTR1F, LIPC, PRAG1, GUSB, TMEM204, E2F8, RNF24, RCC2, MOB3C, TCN2, C1QTNF8, ANGPT2, MELK, TBCK, PPP1R3C, CYRIB, SLC16A6, FAM167B, RNF123, MPZ, CENPM, E2F7, DLGAP5, PGM2, CIP2A, TLCD1, MRTFA, CXCL13, ERG, EZR, PATZ1, NUP43, ZRANB3, TEDC1, RUVBL2, UBAP2L, BCKDHB, SKA3, CAMK2G, PPP1R1A, PLEKHG5, NSA2, DTYMK, PLP1, KIF15, CCNE2, CCN5, SEMA4C, HYLS1, SOX18, MAD1L1, PTPRE, MED24, CTSZ, GP1BB, DCK, GTSE1, MAD2L1, CKLF, GSTA3, HPCAL1, HEYL, USP24, ID2, COMTD1, RAD52, PUF60, MAL, GJC1, PIF1, NEIL3, ECT2, GABPB2, NMT1, NUSAP1, CD44, CNN2, ASIP, CKS2, SUSD1, GJA5, SRGAP1, B3GNT9, NDC1, CCNJ, SINHCAF, LAMB4, LMNB2, CDCA3, IL4I1, SETBP1, PAG1, RHNO1, CD1C, F2RL3, ADIPOQ, BLNK, TLL2, KHDRBS1, MAD2L1BP, RPUSD1, NPM2, CERS6, STRADA, GINS2, CDC20, SMC2, IRF7, LYN, ADAMTS4, GJA4, GALNT12, TTK, ACOT11, RBM24, ID1, SACK1H, CCNA2, HTR7, MYH10, SEC23A, NDE1, ITGA7, DBI, GP9, CENPN, ITGB3, WNT2B, RASD1, HEY1, TMPRSS7, BAALC, GIT2, ANLN, EPHX2, ESM1, YJU2B, TFRC, RAP2B, MYO1A, CLSPN, SEMA3G, RASSF6, JAG2, ERI2, LDHA, CAPN11, CDH19, NDC80, IGSF21, AMIGO2, GALNS, VRK1, EDNRB, PIGY, RNF157, MCM4, SAPCD2, SRF, PIGA, CNN1, HSPB8, PARPBP, GOLPH3L, PDLIM1, RFX5, ARID3A, COL4A1, KAZN, TOP2A, TPX2, CCNF, ATP1B1, NR5A2, HIP1, TMC6, ISYNA1, PGAP6, ERCC6L, PRIM2, CCNB2, RRM1, HELLS, CDK1, P3H2, C1S, RBPMS2, RBL1, ALDH6A1, GABRQ, APAF1, TP63, EML3, SGO1, CUX1, MVB12B, TRIP13, KIF11, CCDC77, ATP5MC3, SYNJ2, ADAR, NUP214, PHF11, DEPDC1, LPP, DOK2, YPEL4, MTFR2, ASPA, BMP2K, NEK4, NEFL, FZD7, CLIP2, TJP2, BORA, OGFR, CDK2, ZFPM1, TSPAN33, XPO7, NCAPD3, PIGU, SLC16A3, ANKRD13B, GPR20, ODF2, PTPRZ1, HNRNPDL, TRAFD1, NBN, HELT, MSN, FHOD1, CEP55, STC2, RAD51, CENPX, LRRC42, STAT2, GTPBP3, GATA6, TP73, TFEB, SHCBP1, EIF2D, DSN1, TRPT1, PDK4, PSPH, STK10, DHX58, CLTC, NCAPH, PCDH1, SMARCA5, GALNT7, GASK1B, MYOCD, SEMA3F, PRR11, FEN1, NCAPD2, NT5C3B, NMRK2, GALC, TCF3, KPNA2, MCM6, SSBP3, SPC25, DIO2, GHR, PTK2B, CENPW, IL22RA1, ZMYND19, RAD54B, DGUOK, SLCO3A1, MAPK6, IL1R2, IL7, CENPO, TMEM184A, HINFP, OLFML2A, INSIG1, PPP2R2C, BAK1, TAPBP, ABCB6, HYAL3, CCNG1, FGF11, CLDN19, KRT80, WNT16, GLT1D1, IFITM3, CENPT, STOML1, FRS2, BUB1, CENPI, BIRC5, SCLT1, ARHGAP24, EGFLAM, RAP1GAP2, ADA2, ARL10, ELMO1, GLDN, AKAP19, NMI, UBQLN4, AURKA, HLCS, ADSS2, CSTB, EML6, POLE, MCM10, RUSC2, HEY2, SLC9A1, SOX17, TTC31, ZC3H14, LRR1, FAM89A, FIGNL1, GSDMA, FLT1, GM2A, BPNT1, ARHGAP19, CENPL, IGSF11, FURIN, SLC25A17, CDC45, ALKBH8, ABCA2, SEMA7A, MPC1, LRRC52, GNG2, SLC44A2, CKAP2, MCM5, COXFA4L3, WDR76, ESPL1, KIF18A, FABP3, CRISPLD2, TCF15, LY86, SOX10, ITGA1, FOXM1, FOXP4, LBH, BUB1B, HCLS1, ACAP3, MLF1, DMD, IKBKE, ACTN1, TK1, KREMEN1, PLPP2, MICAL1, SUV39H1, DENND2C, MCM2, NECAB2, THBS2, GGA1, CD34, CHAF1B, MECR, NUP98, CD164L2, CYP26B1, CYCS, NTRK3, CASP6, FAAP24, PTTG2, PPP2R2B, CXCL8, TSPAN32, IGF2BP3, CRYAB, LINGO1, UNC119B, HBZ, SUSD3, MAP2, FABP5, FANCC, ANPEP, ITGA2B, MSC, LUZP1, MCM3, ST6GALNAC1, NUP107, CDR2L, NKAIN4, ACSL1, AOAH, MAPK11, LYPD6, YBX3, CDC42EP1, CDKN3, AKAP8, TFPI, SORBS2, FGF10, HMMR, GABRA2, P2RY8, SMPDL3A, GSS, C1R, CIT, TSPAN15, CCM2, EZH2, COLEC10, PATL1, AFAP1L2, DPH2, AQP1, FZD6, GJC2, PCDHAC1, RAB20, MTA2, GAS2L3, LIG1, CMTR1, PCYOX1L, IFI6, TBXAS1, HEPACAM, SNCG, SLC35G1, FASN, PXN, NCAPG, MME, HK1, SSBP2, CDHR4, DHX29, CHODL, PTBP1, CKS1B, KANSL2, EME1, CDO1, NET1, TM9SF4, ADRA2B, KNSTRN, HAUS3, TICRR, ZWILCH, SGTB, TRAIP, MMP9, HSPA4L, BARD1, TMEM154, UQCR10, CENPH, ICA1, DNA2, LPAR4, SAMSN1, ETNK2, ARHGEF4, SEMA6B, SDC1, FN1, SFR1, RACGAP1, KIF18B, HIVEP3, FGF9, PFN4, BRCA1, INCENP, KIF24, MGST2, SREK1, GJB2, LTBP2, UPB1, POC1B, STIL, OXCT1, GINS1, NPRL3, PTPRF, TGM4, ADAMTSL2, LONRF3, NUF2, MLKL, SPIRE2, ARHGAP26, ACTA2, KIF4A, TERF1, TTC32, SERPINB1, UBE2C, KRT7, ADORA3, AFAP1L1, HMGA1

Column: Table_8.xlsx-Sheet1-Unnamed_9
Genes (56): FOSB, RNF6, FGF22, SNX12, PPP2R2A, ESYT3, C22orf39, RBPJ, ANGPTL4, KIF1B, MRPS7, TRAF6, COX20, KRT5, CLYBL, WBP1, SOCS1, C1QTNF2, RAB38, HPGDS, NR6A1, CD99, METTL18, VTN, CHL1, SGK1, ZBTB16, MTX3, PLA2G2E, PSCA, BTBD10, AJAP1, CMSS1, GPM6B, MBNL2, PTP4A3, NR4A3, PTAR1, MPPED1, CHSY3, COCH, CHADL, CREB5, LRRTM4, PLN, FAXDC2, NHSL1, SDCBP2, PTGES, MAP2K6, RAB9B, XRCC5, HSPB7, CNEP1R1, NDEL1, ASTN2

Column: Table_8.xlsx-Sheet1-abdominal_fat
Genes (146): PPWD1, IL7R, GKAP1, NAA35, ZNF367, FAM174A, ZFR, SKIC3, SRP19, PPIP5K2, MRPL17, MRPS30, DENND4C, TMEM178B, NSA2, UBAP2, TRMT10B, HACD4, PGAP4, RPS6, APC, FAM151B, SLF1, UGCG, PINLYP, NREP, RNF20, GTSF1, ELP1, DCAF10, TRAPPC13, HDHD2, TMEM14A, GFM2, TSPO2, C9orf85, ZFAND5, UTP15, ARHGEF28, SMC5, BTN1A1, MED22, RAB3IP, SLC1A1, MTAP, ARRDC3, HSD17B4, RPS23, POLK, COX7C, BRIX1, GPBP1, GAS1, FANCG, CERT1, AK6, GALT, TBCEL, BTF3, NDUFS4, RPL17, TXN, FBXO4, ANXA1, RICTOR, WDR36, ADAMTS12, SNX24, MBLAC2, APTX, POC5, FOCAD, ZSWIM6, PIGG, POLR1E, ELL2, KGD4, TDRD7, MVK, PIK3C3, CDK7, HSDL2, PLPP1, RASA1, TMEM38B, MTMR12, ACAA2, XRCC4, ARSK, ARHGEF39, NPR2, TRIM23, CDC14B, RPP25L, CTBS, IFT74, YTHDC2, TXNL1, PELO, FKTN, TOMM5, ZCCHC7, NUDT2, NDUFAF2, NUDT12, TBCA, ABHD17B, SREK1IP1, FANCC, CETN3, CCDC112, LYRM7, CA6, SRFBP1, TPGS2, AMACR, ERCC8, TMEM175, DHFR, PJA2, CLTA, DIMT1, MSH3, NOL6, LRRC70, ATP5ME, RAD1, GPX8, XPA, WDR41, SETD9, THAP1, WDR70, TARS1, MAP3K1, NUP155, B4GALT1, F2RL2, PPIC, ADAMTS19, FXYD2, ERAP1, PLK2, HAUS6, INIP, VCP

Column: Table_8.xlsx-Sheet1-Unnamed_11
Genes (436): NET1, MTSS1, SHISA4, CTSS, RNF19B, AIG1, SLC47A1, PLPP5, SASH3, SEPTIN11, CTNNBIP1, GPR34, FBLIM1, ACADL, BCAT1, TNFAIP8, METRN, NDRG4, NR4A3, CLSTN2, RIPK3, VEGFA, MAPK9, IGF2, CREG1, SHISA2, DMBT1, SLC35D1, HPS4, NFE2L2, LGALS1, SIGLEC1, PAMR1, PARS2, CD300LG, TOM1L2, SLC66A1, TBC1D2, PTGFRN, CMKLR1, SORT1, PRKAA1, KIT, SAT1, EPHB1, IL11RA, ABCB1, PHGDH, GPM6B, COL16A1, ABCG2, C1QTNF7, G6PD, ADIPOR1, CHAD, THY1, IQGAP2, CXXC5, VWA8, FAM89A, CHST1, NDUFA5, MCM9, CD74, TACR1, NQO1, NR1D2, ADAMTS4, CAPRIN2, SCUBE2, UPRT, RGS19, MFRP, DEF6, HS3ST1, IRF1, LCP1, GRK6, FAM78A, MITF, KCND3, TAAR1, ST3GAL4, SMAD1, SAMM50, PTPRN, RGS9, PI3, MILR1, ATP6V0D2, BCL6, OAT, ADGRL3, ACVR1B, GPX3, IL16, ZNF503, OXNAD1, SPP1, CARMIL3, CENPP, MAPDA, IFI30, LDLR, SPON2, DUSP28, ARHGAP30, EPHX2, GALC, TOM1L1, SPI1, ALG1, IGFBP3, DDHD1, CYTIP, ATP2B2, PDE8A, CILP, C8G, STK17B, SYT6, THRSP, ARHGDIB, ATF3, CRELD1, COL14A1, SLC25A17, NETO2, DOCK4, HRAS, PSTPIP1, GRIA3, MDFI, RASGEF1B, HPDL, NCF4, SLC41A3, DENND2D, PHF19, DIPK1C, GEM, TRIQK, MBD3, PTPN6, GRIA1, ASPA, SEC11C, PHYKPL, RCOR3, FSTL3, CROT, STEAP1, SLC9A1, ANK1, ARK2C, TRIB1, GPR158, SLC35D2, TREM2, SIK2, SLC2A9, ACACB, HRH1, TSPAN32, NR1D1, ARPC1B, MMP9, ANXA5, EML4, CNBP, NOAZFP, KCNH5, SLC2A6, RAB3C, DMGDH, CHMP4C, RAPGEFL1, ARHGAP18, ADSL, USP28, TRIM58, TIGAR, KCNC2, IL6R, RNASE6, IP6K2, SLC25A15, TSPAN13, BPGM, CLDN1, TNN, VOPP1, PROS1, PNO1, ZDHHC14, SERPINF2, CCR5, TLCD1, RASA4, NSMF, P2RY6, COMT, BEND7, MGP, BBOX1, DHCR24, AOAH, IRX6, RTN1, DLL4, LMNB2, ZNF692, IFITM5, FAM124B, RGMA, PAK1, F2RL3, PACSIN3, ZUP1, GFRA4, ADRB3, CADM1, PON2, CD28, CD109, FLRT3, TLR4, SNCAIP, NECTIN1, POLG2, FYB1, MST1R, IL34, APCDD1L, PCOLCE2, STN1, MPEG1, CFH, SFRP4, ANO3, MYO1F, ADAMTS15, ABCC5, FAM110A, FAM110B, C1QB, SFXN1, EGFL6, CD1B, C3, KEL, VNN1, SESN2, BTF3L4, AGT, ATAD5, RHOBTB3, BCL2L11, VEGFD, LCP2, RARRES1, SAMD15, SLC43A3, DUS2, ARID5A, ETNPPL, AMY2A, CYGB, HTR1A, TUBAL3, DNASE1L3, HEXD, RCAN2, TMEM198, ACVR1C, ANKS1B, FCER1G, TACC1, ITGB2, LRRC27, DHDH, ZFP92, GJA1, SCG3, SQSTM1, ANXA13, GALNT17, CD48, GAS6, CKB, HCLS1, MBOAT1, PRKCA, SUSD4, CD79B, CYP4V2, SLC25A30, ID3, PPL, LAPTM4A, SOX12, EXOSC1, SCRT2, FAM185A, RPS6KL1, FST, KCNIP3, PCDHAC2, FAM171A2, GPR27, PER3, TAC3, PTGER4, OPTC, SERPINF1, MMRN1, CYP11A1, LY86, GREM2, MYO1A, DCX, RASSF5, EVI2A, TGFBI, HPS5, VPS37C, CNTN1, THEMIS2, TCN2, CARD11, IL15, COL9A1, LRFN5, MGAT3, TTYH2, VWA1, SLC25A34, PPDPF, TP53I11, PHF13, CD34, MPP1, PTPRU, KIAA0040, NMNAT3, CHRDL1, RHAG, HSD17B7, EIF4EBP1, CSF1R, FBXL8, RUNDC3B, IL18R1, DNASE2B, CARD9, COX11, LAMA3, RFTN1, SYDE2, HOXB2, NAT8, C1QC, BMP2, ACAP3, KIAA0513, KCNE3, PRKAG2, TMLHE, LIFR, GLTP, MARCKSL1, PATZ1, SH3PXD2A, XYLT1, EDN1, DYNC1I1, CFAP36, MGST2, SUSD1, CASTOR1, EML6, CSRP1, CCL4, ACP5, MYH10, PTPRD, LY96, WNT16, NEO1, KCNMB2, CAMK4, NINJ1, MAPKAPK3, CGREF1, RGS1, SCD5, ALG2, IL31RA, GSTA3, PLCXD1, SIK1, CIAO3, LBP, JUN, KLF5, TFCP2L1, LURAP1L, NTRK3, APOLD1, SLC25A1, FCER2, CTSA, LIMCH1, RBM25, TMT1A, SPON1, TNS2, PDZD2, MAP6D1, METTL18, C1QA, LYVE1, APOA1, SCRN2, UBXN2A, LAPTM5, LTA4H, CADM3, CDH20, HPGD, LCAT, SERPINB1, LRRC25, DUSP7, PIM3, TMEFF1

Column: Table_8.xlsx-Sheet1-Unnamed_12
Genes (422): RGS14, PPM1K, ARHGDIG, RAC2, RGCC, AMOTL2, SPAG16, GATA6, DGAT2, MCL1, CSF3R, SLC2A5, IER5L, NECAB2, BCKDHB, GFPT2, SELENBP1, MPST, PNPLA1, CA5A, ENPP2, ERMARD, SEC24B, PARP16, ADM, LSM10, SFXN2, WFIKKN2, ALDH6A1, PDSS1, CXCR1, HABP4, ADGRB1, LGALS2, CENPU, CPED1, CWF19L1, CPPED1, DBT, THRB, FNDC5, UNC13D, P4HA2, UNC13C, PTGS1, MRAP, VLDLR, VGLL3, PRAM1, LZTS1, ACSF2, EXTL3, PNKD, NFIX, TXNIP, MMUT, BARX2, TMEM47, KLF15, CPXM1, SUCNR1, IGSF21, GDPD5, SERTM1, SOCS2, TUBA4B, E2F1, SELPLG, TFB1M, NDEL1, DHH, POR, KDR, STK10, EPB42, SLC16A7, PRCP, MCCC1, PLA2G3, RAB20, NCF1, AUH, HS6ST2, AKR1D1, CIART, HEMGN, ACSL4, CACNB4, FZD9, DISP1, ENC1, ELOVL1, GLB1L2, NKAIN4, PLXND1, SLC4A1, SYNE3, MTFR1, CALCR, DLK2, IGFALS, AGPAT4, ARF5, CPOX, MAOB, CHSY3, FSTL4, TGM4, ZNHIT6, AMER3, DNAJC28, TIAM1, ACSL1, ME1, WFS1, RHCE, NCF2, FABP3, ACVRL1, PTGR2, TSPAN8, ESR1, DBI, CNTFR, GOPC, MAPK6, IRS2, APLN, PIK3CB, DEPDC1, TNFSF4, GEMIN7, BMP4, GMNN, PRIMPOL, MSC, PLCD3, GLDC, NALF2, CTSG, KLF10, RHOC, MXD3, MICALL2, SYNJ2, CYP8B1, KIF6, PDE1C, CIDEA, RASD1, SDC4, NR1H3, PRNP, CCR2, NHERF1, EFCAB5, PCCA, MSRB3, FASN, RAP2A, SBF1, KCTD1, CHST8, PSTPIP2, TAMALIN, TMTC1, PDGFD, ANGPTL5, ST8SIA6, CRISPLD2, CAT, CNST, KIAA0408, LGR5, STC2, CHRDL2, DUSP14, RPS6KA2, NBEA, GPR157, PTX3, MIOX, ATP8B3, EPHA2, PTBP3, TNFRSF6B, CTH, ANKLE1, BUD23, FAHD1, FUCA2, ELAC2, PLSCR1, ITPR1, LDHB, ZNF704, HYAL2, S100A9, DHODH, CNTF, FBLN1, ZBTB39, CYP26B1, TSHZ3, CTDSPL, BCL2L1, POMT1, RNF152, SLC1A6, PODXL2, MEST, NBEAL2, LHFPL5, UVRAG, CYB5R2, ADM2, PMVK, UGDH, ALDOB, LRRC3B, ZEB2, MYL9, OXCT1, PNPLA3, HBE1, PLPPR5, SLIT2, ACAT2, RXRG, S100A16, GALNT2, OTUD1, TRAP1, IVD, PRODH, SESN3, NSUN5, FRRS1, MMP23B, KCNN1, ACACA, MTSS2, NME7, FAM53B, CEP131, BOK, RUSC2, SVIP, BTD, CD9, LPIN1, PLEKHN1, HBM, GCAT, CCNL1, ARSI, PDXK, NAV3, ADHFE1, COL8A1, RGS2, IER5, TBC1D4, SH3BGRL, FGL1, APLNR, LRRTM4, XKRX, NECTIN3, AK2, PISD, PPARA, CD82, HAO2, SOCS3, DGKQ, LYPD1, TIMP3, MYC, HYAL1, SLC25A11, ESM1, ZFYVE9, AOX1, GK, B3GNT9, PPP1CC, SGCG, OXSM, SNAI2, P2RX2, ATOH8, CAMK2N1, TMEM72, ARHGEF4, HBA1, SCLY, ALDH4A1, IL33R, ADAMTSL2, ACAA1, LARP6, PROSER2, C5AR1, GRIP2, GNMT, GADD45B, OTUD3, MAP3K6, ECI1, PEF1, SMURF2, TUBB1, HADHA, SELP, FKBP5, NCEH1, GPAT3, PGAP1, ECHS1, BIN2, NEURL1B, EFCC1, MT3, SLC2A14, ZCCHC24, PHYH, LLGL2, TPTE2, EHHADH, MLKL, SHB, AZIN1, ARL6, ACAT1, CNKSR3, LCA5L, NCALD, STOM, IFRD1, PLXNA2, DHTKD1, CDC42EP4, EMX2, ADGRF5, ABHD6, KCTD21, SH3TC1, PNPO, KLHL17, ABCC9, NALCN, EGLN1, ARPP21, ERO1A, YBX3, GTF2B, SREBF1, ARL5B, CBARP, DACT2, USHBP1, YWHAH, MALL, VGLL4, SFXN5, SLC22A23, TUFT1, NCKIPSD, ATP1B1, SLC11A1, BCL2L10, DCSTAMP, ASB9, GRAMD1B, RXRA, PDGFB, AASS, INTS6, DOK2, RTN4R, NEURL1, IFNAR1, ABHD2, CYYR1, GJB1, SLC35D3, SYTL2, ARHGAP40, RAB11FIP3, IPPK, TXNDC12, NOBOX, REPS2, ACO1, EPB41L1, HECW1, SLC35E4, SULT1E1, TAGLN, DBNDD1, NFIL3, P2RX3, OSMR, NPW, CHGA, PSAT1, SNED1, TRAF4, HIBADH, LYSMD4, TNXB, PSEN1, TXNDC16, ZBED1, MIDN, SYNPO2, RGS4, PTPRB, DGKZ, DNMBP, CLYBL

Column: Table_8.xlsx-Sheet1-Unnamed_13
Genes (47): DEPDC7, TNMD, UGT8, BCAS1, ANK2, EPHA3, BBS5, NID2, MCF2, SHC4, NINJ2, SOX10, PTPRE, CNP, DNER, SLC44A5, ITGB4, CYP1B1, FOXD3, COL2A1, CNMD, CLDN19, COL11A1, FOXG1, MPZ, HBZ, SLIT1, PMP2, B4GALNT4, IFITM1, PLP1, PLIN1, METTL24, SFRP5, MBP, PTPDC1, SFRP1, SNCA, PTPRZ1, VASH2, PLLP, DPP10, PPP1R1C, HEBP2, GAS2L3, RELN, SLC35F1

Column: Table_8.xlsx-Sheet1-Unnamed_14
Genes (364): IRF6, IL13RA2, DENND5B, SF3B3, DDIT3, NADK2, DNALI1, NOP2, PCSK2, FOXS1, WNK4, LIF, COL19A1, PCGF3, IGSF9, MTHFD2, EMP1, HSP90AA1, RIMKLB, MPC2, EEIG2, CNTN4, DOLPP1, CPQ, LDAF1, PWP2, CDKN1A, EIF3J, HMOX1, DDX20, EIF6, MANF, EMC6, RHOG, CNN2, SLC6A9, EMG1, RASL12, ADAMTSL5, NCOA1, YARS1, GGT1, TCP1, ATF4, TUBGCP5, FICD, WDR74, CSRP2, CEBPZ, DZANK1, RSL1D1, SLC7A3, C1QBP, TMEM186, TNFRSF14, RRP12, PTPRN2, MCF2L, FCHSD1, FNTB, STKLD1, PHEX, NHP2, PPA1, DNAJC12, PUS3, ARHGEF7, SLC22A3, PELI2, GSAP, PRMT3, TCEA3, IMP4, CCT4, SFTPC, CTSO, EGLN3, ABCF2, SRM, GAS2L1, NDE1, CCT2, FAT4, AGRN, JMJD6, IARS1, UAP1, HSPA5, AIMP2, PKM, WDR3, LACTB, NIP7, FGF2, RCBTB1, CREG2, DDX54, FARSB, CNR1, RGN, MDK, PTP4A3, ANO6, ATAD3A, SLC35B1, DUSP8, TIMM8A, XBP1, PTGER3, PLA2G15, P2RY14, RNASET2, CD80, MYLK3, RHOB, ALDH18A1, TNFRSF19, WDR75, RCAN1, AGA, UTP4, EIF2B2, NOL12, PTER, PPP1R3G, SIPA1L2, CHCHD4, HTRA2, SAMD12, RMP64, FTSJ3, ADTRP, PWP1, DDX18, ENTPD7, PRTFDC1, POSTN, RBM19, MIMS2, SPR, GLO1, WSCD1, STK16, AATF, TNRC18, LRIG1, NKTR, TUBA1A, TES, TTLL9, CD24, LAMP5, NOC2L, HOXA2, ATP6V1D, TRIM47, ALDH1L2, CAMK2N2, TRIL, IQCB1, CRYBB3, CTU2, EFL1, SEMA6D, NUDC, CHAC2, SNRPD2, ADCK2, DACH2, KAT6B, TENT5C, AHCY, SUMF1, SHC2, FGGY, ITPA, SSTR2, PRR7, SNRPF, PPRC1, QTRT2, TLL1, SNRPA1, HSPH1, CRYGN, EI24, RAN, CHRM4, CDCA7L, TMEM42, SERPINB2, DDX49, HIGD1A, NCS1, KDM6A, CIB2, MSRB1, CLIC3, GRAMD2B, F10, ACOX2, RGMB, NPM3, RCL1, CCT6A, SLC60A1, NUAK2, PSMC5, ABCC8, NOM1, GFRA2, MAP7, SMARCA5, AIFM2, SMIM5, SLC25A25, LHX6, RBP5, PA2G4, NUFIP2, FKBP6, MAP2K1, PDLIM1, PSMD2, TMEM269, DNAJA4, TRNT1, RAB9B, MAFF, NOP58, MMACHC, ASS1, TWF2, NOP16, HYOU1, CPNE2, TBL3, DNAJC2, NUFIP1, NRP2, PDIA4, PRKAR2B, NOP56, HPCAL1, DUSP5, PHLDA2, CHCHD5, NME5, E2F5, LIM2, CCT8, ETV4, NFKB2, PRELID3A, CCN5, KAZALD1, ITIH5, DKC1, EIF2S1, OTOS, TSR1, IGFBP4, PARP1, NUBP2, G6PC2, DAPK2, SULT4A1, TNC, POLR1C, NUDCD3, RHBDD1, BAG3, DDX21, PHLDB1, CADPS2, LSG1, SFSWAP, EXOSC2, HSPA8, KCNA2, SOBP, WDR77, URB2, PPP3CA, RIOK1, TCOF1, CPD, USP14, SH3RF1, OSGIN1, RRP8, PCSK7, CYCS, TTC29, ETF1, NGF, PDGFRA, THOP1, ZFAND2A, RBM43, PLEKHO1, SDAD1, OGFOD1, GPRC5B, HVCN1, MRAS, ZNF395, ASNS, SENP7, LGMN, DNAJB2, KCNJ15, CTPS2, PSMA7, MRM3, TOMM34, FBXO32, CNIH1, GFRA1, SLC20A1, DLK1, MPI, SLC33A1, RNF207, NOB1, ZMYND19, NOLC1, DDRGK1, NAB2, SLCO4C1, RPS19BP1, GNL3, SLC19A1, PRKAR1B, STARD9, BCL2L15, HSPA9, IGSF10, TMEM214, SLC5A6, ARHGEF16, CRELD2, SERP1, TSFM, GCNT7, DDX47, WBP1L, UFM1, NGLY1, PDE12, DNAJB11, CCL26, REEP3, AHSA1, GCH1, MAGI1, CRIP1, HSPA4L, CMIP, AEN, CASP14, FAIM, LYAR, AK8

Column: Table_8.xlsx-Sheet1-Unnamed_15
Genes (106): SORL1, PEAK3, MEF2C, PDK4, CEBPB, HHIPL1, AVPI1, BMF, PEBP1, PLIN4, NT5DC4, INA, TGM3, NAAA, TIMP4, LPL, TMEM26, ZNRF2, KLF4, TMSB15B, PRSS57, P2RY4, ARID3A, CYP2D6, SERPING1, SEMA3F, CAMP, PID1, EDNRB, GRIK4, GZMA, CDR2L, GFI1, TWIST2, ACKR3, CCN1, S100A10, ST6GALNAC6, MPO, KLHL3, CCDC92B, SRGN, RIC8A, ID4, SPRN, INSIG1, QPCT, AOC3, GBGT1, SC5D, PAPLN, PDLIM7, CD55, LRRC75B, LATS2, HOXB3, FADS2, DPT, SNX21, FAM20B, LYZ, TMEM43, PPP1R3C, CCDC85A, ADRA1B, SLC25A29, CBR1, MMD2, BMP7, PDE7A, EEPD1, ANGPTL4, SLC35E3, GPR37, GPR137C, PPARG, S100A4, ECM1, FHL1, DMTN, PCBP2, NRP1, PDE4B, KRT19, PLEKHD1, TMEM123, CST7, RASSF8, MAN2A2, ADGRG3, CLN5, SLC25A12, CNKSR1, KLF2, CCN2, FAM43A, CRLF1, ACSL6, SGTB, PPP1R3B, LYG2, LECT2, GNLY, SLC25A26, STING1, ITGA3

Column: Table_8.xlsx-Sheet1-Unnamed_16
Genes (134): AGO3, TRAK1, POLR3A, SAMD4A, ATP8B4, GCLC, FAM219B, SULT1B1, TUBB6, NAV1, DUSP16, TMEM164, TRPM7, B4GALT5, ABCC4, EDA2R, ZNRD2, SCEL, TCEA2, CFAP77, PLTP, APOD, ADGRD1, TMEM82, EIF4G1, EGFL7, TBX22, MDC1, PDLIM4, BMS1, MTMR4, HARBI1, SSH3, NEMP1, LMBR1L, H1-10, PCDHGC3, CHORDC1, PANK3, RHOQ, PRELID3B, CRACR2B, BLTP1, AASDHPPT, SH3D19, ARHGEF1, RFX2, TMEM41B, GNG11, AMD1, CRYM, ZMAT3, QSOX1, ABCD2, SRSF5, C12orf75, KAT2B, VANGL1, CHL1, PBXIP1, FAM13B, FABP6, METTL5, TFPI, CAPNS2, TTC17, CIC, TSKU, PCSK5, PKD1, PER2, TIMCC, ELK4, NFATC2, NAGLU, FN1, TNIP2, CREB3L2, ESRRG, MYOF, F13A1, RPS6KA3, HIVEP2, NBN, PALM, NUP50, TST, TMEM130, PIK3R4, EMILIN2, PPM1E, NAA25, TNFSF15, FILIP1, SNX8, LRRC3C, NME3, PRKAR2A, A4GNT, STK25, SHOX, AQP9, AHCTF1, SIRT5, PRMT2IP, CLMP, TEC, SORD, SDK2, ESAM, HSPA13, ATP2A2, OTX1, INO80C, UPB1, PCSK6, SYNM, AAMDC, KLHL28, LRP12, BDKRB1, DHRS4, PLPPR3, LBH, ADAP1, SRR, NABP1, INKA2, BBS10, TOLLIP, DDIT4, CLMN, BACH1, CAMK1D

Column: Table_8.xlsx-Sheet1-Unnamed_17
Genes (168): BCL2, DPYD, THSD4, TULP1, NTNG2, RILPL1, ICA1, FECH, ADAMTS2, LRRFIP1, DEPTOR, THBS1, P4HTM, PLOD2, CDT1, SHMT1, PPOX, TEX30, ST7, HTRA3, RERG, H2AZ1, LIPC, ADAMTS8, LRRC17, SERINC4, HSPA4, LAMC1, SMURF1, LOXL2, MSRA, DNAJC15, CSRNP1, NR2F1, GOT1, BPNT1, DYNLRB2, ACYP2, CACNG7, IFFO2, SLC25A37, NAALAD2, FLNB, PPP1R17, LOX, SEMA6B, CA4, TTC28, GPR183, GRPEL1, ZMAT4, SLC25A39, ST14, COL4A6, LONP1, ST6GAL1, CPM, METTL22, HSP90B1, C15orf61, PCP4, TENM3, NMNAT1, COL4A5, CDC42BPA, ST3GAL5, TNR, ADAMTS13, RAB7B, NUTF2, UCK2, COL4A1, IGFBP2, CALR, ABCA8, BTBD19, PAWR, ZC4H2, DKK2, MIGA2, PHKA2, C1QTNF6, MGST1, TMEM37, SAPCD2, BLVRA, CHST12, DDAH1, CRYZL1, CCNY, EN1, GSTO1, GCDH, IRAK2, COL4A2, PDPN, PLEKHB1, DDT, ORC6, RNASEL, SMOC2, TUBB2A, BNIP3, TMEM45A, AKAP7, LIMS2, BMP6, SCARB1, GOLM1, MTX2, KIF7, ALDH9A1, VCAM1, CRY2, FOXO6, UPP2, UST, EDNRA, SOD1, TMEM184B, GSTZ1, LAMA2, RBP7, SESN1, MAP3K5, NPY4R, TMX2, P3H4, NID1, CARMIL1, ZHX3, CREB5, OLFM2, G0S2, GPCPD1, SLC7A1, EPSTI1, PI16, EIF4E3, SBK2, MEIS2, ACER2, TPBGL, RETSAT, IL1R2, CBS, FOSL2, ITPK1, TMEM17, KCNQ1, ASAP3, PYCR3, IDH1, PTMS, AMT, GMPR, PROK1, RRAS2, MPC1, TTC32, CHADL, CMBL, LOXL1, SYT9, ISOC1, CRIM1, CLIP2, NOG

Column: Table_8.xlsx-Sheet1-Unnamed_18
Genes (121): TRIM63, MYOM2, MLIP, MYOT, KLHDC3, EEF1A2, FAP, SMTNL2, HSPB3, OCM2, MYOZ2, NPNT, CARNS1, ATP1B4, RBM24, ACTA1, ITGB1BP2, USP13, TBX15, STK17A, PRR33, TNNC1, ADPRHL1, PPP1R14C, REEP1, KLHL41, PFKM, LTBP2, GPC2, PPP2R3B, COL15A1, SHF, STRIP2, BAG2, SLN, CACNA2D1, TMOD4, PCSK1, MYL11, TNNI2, TTC9, DES, SPECC1, LSMEM1, FAM167B, PRKCQ, S100A1, OGN, DCN, CSRP3, LRRC20, MYL3, ACTC1, PKIA, TPM2, TMOD1, P2RY1, HSPB1, SLC38A3, TNNT3, AK1, APOBEC2, HSPB8, GATM, MRC2, TCAP, SYNC, MYL1, CASQ2, TNNT2, TMEM238, TPM1, CAV3, CMYA5, SYPL2, TMEM52, PITX3, SGCA, CRYAB, KCNJ11, SMTNL1, PENK, MYOZ1, PITX2, IL17RE, PDLIM3, MYL10, MYBPC1, SMIM11, CLIP4, CEBPA, CNN1, SRL, CAVIN4, LDB3, TNNT1, TNNC2, DMC1, MYLIP, TNNI1, SMYD1, LDHA, BCHE, HLX, FMOD, MYH7B, ABLIM2, TMEM38A, SLC25A4, NEXN, CDO1, ACHE, AMPD1, CLEC19A, JPH1, TRIM54, LRRC10B, MLF1, HSPB7, ACTN2, CACNG1

Column: Table_8.xlsx-Sheet1-Unnamed_19
Genes (311): CTNNA2, COMP, EPAS1, NPM2, REXO4, IL10RA, VSTM2L, RASSF2, OPCML, CX3CL1, MAK16, GLRX2, UCHL3, GBE1, MAZ, VSTM2B, STON1, GPR132, C1S, G6PC1, TANGO2, CRYBB1, PTAFR, PMM1, SLC27A1, MCAT, CWF19L2, METRNL, MINAR1, PACSIN2, C3orf70, NEFH, ANKRD13B, ABI1, MPP4, NT5DC3, PSMG4, CCDC80, COL6A1, MAT2A, CCDC59, SLC4A11, GRIK1, SEC61B, DLG1, NKAIN2, PARM1, CADPS, SLC6A8, PGR, YARS2, MUSTN1, PLBD1, ZC2HC1C, CYP1A1, LPCAT3, TM4SF18, DHX33, CAPN14, TOR3A, SLIRP, RRP7A, PRIMA1, CABLES2, SHROOM1, ANKRD29, POLR2K, TWIST1, MED12L, HSD17B1, CDC34, BHLHE40, EIF2B4, MED6, JAK1, PSPH, CFAP144, RPL22L1, ENTPD2, B3GALNT1, RWDD3, SNAP91, EBNA1BP2, CACYBP, MDGA2, TIPE3, RHOF, BCL2L13, FERMT2, SCFD1, PLPP7, MYO5A, SPSB4, BMAL2, RHOU, PRSS35, REEP4, EMB, C1R, PCDH1, MLLT1, ERBB4, ADCY5, TNFRSF11B, SLC35G1, SLC8B1, PDE8B, COL6A3, CACNB2, REM1, COL6A2, PTN, SNRPE, FKBP10, LSP1, CXCL14, GAB1, KCTD12, EHD3, FBN2, B3GNT5, HMGN5, RPF1, LONRF3, GEMIN6, SNTB1, TOB2, ASPG, GPAT2, AFF1, ABCA3, INSRR, FNBP1, TSEN15, SYNPO, PCDHAC1, CDH3, JARID2, TNFAIP2, HTR3A, OLFML2B, CPEB2, FKBP4, ARL15, ENPP1, CAV1, GRIN3A, SNN, RRP15, ANKRD9, NSG2, CHID1, RNF145, UTP11, PRSS23, NT5C3A, ZBTB32, CHST13, VIM, COLEC11, BLMH, SMOC1, NRN1, ACTR6, VAT1, CLXN, MKKS, GLUL, CYSLTR1, RANBP3L, CERCAM, SLC25A42, WFDC1, IFT43, ARL4C, PYM1, TTC27, PLCB1, PHTF2, HNRNPDL, CTTNBP2, CMTM7, CLEC17A, TMEM132B, MIEF2, GAPDH, FGFR3, NOP53, PNPLA4, PRORP, FABP1, LPAR1, FBXW5, COL23A1, VWCE, LONRF1, KRR1, SDC2, GGT7, PROKR2, TRDMT1, FGL2, GALNT15, IL11, NT5C1B, HAGHL, CGRRF1, SORCS1, STPG3, SAMSN1, EXOSC7, ATG12, LPXN, FOXO3, ARL6IP5, LLPH, SLC35F4, EEF2K, GFUS, ATG13, CDHR4, AZIN2, RPA2, TMPRSS9, IQCK, PTCHD1, CFAP210, LSM4, CYP17A1, ME3, UGP2, HNMT, RAB3IL1, ALDH7A1, LGI2, EPB41, ECM2, EHBP1, HYAL3, SCARA5, PPID, DHRS3, MFNG, CXCL12, ADAMTS5, IRF8, MYCL, ITGBL1, ACOX1, SCD, CERS4, PFKL, GPC4, PAPSS2, MFSD2A, CTSV, LPAR2, CCND3, PRDM5, HTRA1, CALML4, SLC8A3, STARD13, DDHD2, PRELP, EXOC3L1, HLF, NADK, KCNA3, FCF1, NR2C2AP, SPATA1, INHBB, PLOD1, PNPLA2, NDOR1, NPAS2, CHSY1, ASPN, SPRY4, HES1, TTC8, HSPD1, LHFPL3, PES1, SCFD2, ARHGAP20, TAL1, SNAP23, TMEM254, PGRMC1, POLR1A, EPB41L4B, CD7, OIT3, NIPA1, TIMELESS, KCNB2, FREM1, CSF1, TMEM65, NSRP1, GNPDA2, PLCD4, GLIPR2, SOD3, ENTPD3, SFN, DAO, MLLT11, HENMT1

Column: Table_8.xlsx-Sheet1-Unnamed_21
Genes (111): SDHAF1, CLN3, DCAF11, TYSND1, FRMD8, PPP1R1A, SPATA7, LYSMD1, SELENOH, CITED2, ACBD4, MEPCE, DHPS, HELT, KCNK5, TIMM10B, COX6A1, CTDNEP1, TCTA, METTL27, ABHD1, TCF15, NICN1, CCDC142, PTDSS1, GHDC, CHST7, RRS1, SEMA6C, ABI3BP, PRRT1B, PIGBOS1, TMEM200C, NDUFB7, EMILIN1, TRPT1, FMC1, TBCB, WIPF3, DEF8, NANOS1, APOF, RPS28, ATRAID, NDUFB2, HR, CYB561D2, RDH5, CDC26, ADRA2B, MEA1, PDF, HGH1, SCYL1, SLC39A1, ACOT7, RASSF1, COX8A, COA3, ADGRG2, UQCC5, ABCB8, MTERF4, SRA1, SHE, SLC61A1, NDUFAF8, VPS37D, SMPD1, GDPGP1, FJX1, MOGS, TMEM109, IFI27L2, TMEM147, LRFN1, ID1, INKA1, RABIF, MRPS16, FOXRED1, RTN4RL2, APBB1IP, BORCS6, ATP5IF1, CCDC120, SOX17, ANKRD39, POP5, COX14, IL18, GRN, NDUFC2, F8A3, IMP3, CLPP, MGARP, WBP1, EXOSC6, NDUFB6, MRPS12, C22orf39, SPATA2L, CEBPD, MID1IP1, OPA3, MRPL43, POLD4, NDUFAF3, APCDD1, PTRHD1

Column: Table_8.xlsx-Sheet1-Unnamed_22
Genes (547): GATC, ADRA2A, SCARA3, MYORG, GDF6, TMEM268, DGKG, EXTL1, APBA1, LUM, GRTP1, NLRC5, ADORA2B, GIMAP5, KCNQ4, DUOXA2, SERHL2, BRK1, ANGPT4, MRPL20, PLCG2, SDSL, ADRA1D, ACOT9, CBLN1, SLC39A6, LAMB3, POLR2L, STAU1, SEM1, GBP7, PAG1, CITED4, GPX7, SRPX, NPTX2, COA6, LRG1, LITAF, MRPL47, UPP1, RGS11, DENND2C, BDH2, SLC29A1, CCNG1, ATP6V0C, RCBTB2, ZNF365, OTULINL, PHYHD1, TPPP, ONECUT3, PDCD2, MAOA, RGS5, TMEM220, BBS9, MYOZ3, LVRN, DISP3, ITGA8, C3AR1, IL1R1, AVPR2, FOXG1, NUDCD2, SUSD3, CA13, CDH13, CPZ, FGD4, POLE4, TRAPPC2L, NT5C2, SNX16, SEC61A2, POF1B, POLR2E, GTF2IRD1, CPAMD8, PYGB, GMDS, COX7A2, ZNF706, VIPR1, TAPBPL, IL20RA, HOXC6, MGAM, IRF9, SEMA3C, PLAT, HMCN1, SDHAF3, RSU1, RET, MINDY4, CASP7, FNDC1, CYRIA, MRPL41, CHCHD10, REX1BD, MC5R, TLCD2, WBP4, CD200, FLVCR1, TMEM216, NELL2, NTHL1, TIMM22, GBP1, EIF2D, TTL, IRAG1, MMP28, RHBG, TAPBP, CNTNAP1, KLHL9, TPPP3, TMEM129, ADAT2, YRDC, ANXA8, SLC31A2, ANTXR1, TMEM60, MXRA8, CYP4F11, DDX3X, CSPG4, HDDC3, MRPS21, FTH1, CCDC78, STON2, CST3, PXDNL, NTN1, FANCI, STK39, DCLK1, MAMDC2, NHEJ1, FSD1L, ALCAM, NDUFA8, TMEM61, ARHGAP25, MYB, CDKN2C, KLF6, MRPL51, HOXA9, PEX10, C2, TOP3A, TAF1B, PPIF, FBLN5, IL1RAPL2, TLCD3A, POLR2F, IFIT5, NUDT1, SINHCAF, P2RX4, C7, CDADC1, DKK3, TMA16, POFUT3, PM20D1, SCP2, PMP22, HBEGF, CCBE1, HIF3A, L2HGDH, LRRC46, KLF11, C4A, TAP2, KCNMA1, CABLES1, PCOLCE, SMCO4, CLK4, ADRA2C, C14orf180, ANAPC11, MRPL21, BEAN1, RDH16, ZBTB42, COA4, RSPO2, SYT11, SARDH, ZNF469, KRT15, SLC8A1, PLEKHG1, MRPL34, FAM107B, FBXO5, MATN3, COL5A1, FSTL1, TXNRD1, GXYLT1, FAM167A, ZDHHC1, EVL, TPMT, PDRG1, VWF, HPSE2, SEC24D, ACTR2, PIK3R6, HEY2, TRAPPC5, DUSP4, KLRD1, PALMD, CYTH4, PLS1, KCNQ3, MATN2, GNAO1, BACH2, HS3ST2, LIPA, PMAIP1, TMEM200A, PIGP, EGFLAM, ENTREP1, CA2, STOML3, ELAVL3, RMDN1, WLS, RUNDC3A, SEMA3D, NIBAN1, KCNJ2, ACSBG2, CD83, SCTR, ALDH3A2, PIEZO1, DRAM1, AK3, GADD45G, ADAMTSL3, NOX4, CIDEC, TOMM7, ZNF385D, SPRYD7, GPN2, RAP1GAP2, HOXB9, DYNLT2B, ACSL5, CERS1, MAFB, EFCAB14, MMP13, KATNA1, RIPPLY3, CERS6, IAH1, PTGDS, FAM174C, MMD, DOT1L, SPCS1, HSPA2, SYCP3, DOC2B, COL1A1, ADAT1, EMC3, NT5C3B, AREL1, BAG4, HOXC8, FAM217B, COL1A2, CHODL, SLC35B4, DEPTOR, XK, ACTR3B, NCAM1, MND1, ZDHHC20, SLC22A16, FKBP9, MRPS25, THEM4, TUBB2B, MYD88, UQCRH, CHURC1, HOXB1, PDHX, COX20, FKBP7, ATP6V0B, LRRC32, ELP3, CEP20, BCAS2, OLFML3, POP1, MYH11, ARPC5L, GNAT3, DTX3L, LRRC8C, VCAN, ZBTB37, VCL, RIPOR2, ZYX, SEPTIN4, BCAR1, LAMB1, COL5A2, MAN1A1, MAL, TRPC6, COL20A1, R3HCC1L, SPA17, GFM1, SLC40A1, CFTR, PLEKHA2, ASIC4, RNF128, AKT1, ADORA2A, AKR7A2, EGR3, ZNF277, PFKFB3, NEBL, ST3GAL2, RERGL, MANEA, ITGB1BP1, FERMT1, ASNSD1, UBE2W, POLR1D, ITGA2B, CLEC3B, CLDN5, HSPE1, GSTT1, SLIT3, DGKD, HOXB8, COQ8A, CRYBA1, MYL4, CYSLTR2, MCTP1, RCCD1, MECR, SDC3, COA5, CYP39A1, SLC16A6, CFAP263, TMEM132E, MCAM, DNMT3B, GPATCH11, PRICKLE2, RXFP1, TMA7, ISLR2, GPR62, PSD3, PAQR8, IGDCC4, COL28A1, CTSH, UQCR10, MAP1S, OASL, LMOD1, NCOR2, CRTAC1, SFRP2, SIVA1, TET2, ANTXR2, HAVCR1, TMEM273, SPOCK2, DPY30, SLC41A2, CDH11, NDUFA1, OPTN, CYP2U1, PIN1, MCRIP2, LCLAT1, MOCS1, NSMCE4A, MICOS13, GP1BB, DAW1, PCMTD2, ODF2, PCBP4, SLC25A13, ADAMTSL1, QPRT, EFNA2, MXRA5, KIF1A, SLC66A3, MYOCD, EPB41L4A, FAXC, ICOSLG, PEX2, XIAP, KLHL6, GDF3, ENPP6, SLC5A1, HAX1, WDR86, PROCR, PPIL1, CDK10, SLC16A3, TESPA1, GFPT1, ACOT8, MRPL28, DERL3, CFP, PKIG, COL7A1, DENND2B, NMI, CISH, PCDH19, A4GALT, MMP2, TIPARP, MMP17, GHR, HOXD9, SESTD1, MRPL53, DVL1, FOS, LIN52, INSIG2, HDDC2, PDGFRL, ACOT13, RTKN, MET, MOG, BOLA3, CNNM1, PAQR7, AGMAT, SH2D4A, RSRP1, CD3E, B2M, ROMO1, KYAT1, LMO2, TMEM140, TNFAIP6, SNX12, MRPL22, ALDH5A1, GDA, PPIL3, CNRIP1, BAMBI, CAB39L, MTHFR, IBA57, FGF10, MRPS18A, SLC37A2, SREBF2, SSPN, PLIN5, MMP24, TALDO1, PNRC2, CRIP2, RPE65, SLC7A5, ARHGAP36, GLB1L, AKR1E2, SLC16A12, ARRDC2, SRGAP3, SLC26A5, SPTAN1, RPAIN, UQCR11, FGF7, GABBR2, ECSIT, HSF2BP, MRPL27, SUGT1, PODN, PLA1A, TRIAP1, TIFA, FBLN7, BHLHE41, FBN1, TIMM13, ALG14, GGPS1, TPI1, FRMPD3, NTAQ1, CFD, OPRL1, SLC18B1
